Source: Rummagene, which extracts columns of genes from supplementary tables. Genes are given as human symbols even where the study used another organism, and not in the table's order.

Genes (7): AGPAT2 AGPAT3 DGAT1 DGAT2 GPAM GPAT4 TCP1
Column: elife-16582-supp1.docx-0-Gene_Name
Caption: with dsRNA in Drosophila S2 cells. Primers for dsRNA and qPCR are described in **Supplementary file 1**  List of primers and plasmids.(A) Sequences of primers used to generate dsRNA. (B) Sequences of primers used for qPCR. (C) List of plasmids used.DOI: http://dx.doi.org/10.7554/eLife.16582.031

Paper: PMC5035145
